Paper: PMC2727564
Gene lists read by software from the paper's tables and supplementary files (Rummagene). Names were converted to human gene symbols, whatever the organism studied; row order is not kept.

Column: v1.xml-Table_1-Unnamed_0
Genes (9): BUB1 BUB3 CDC20 CDC23 KNTC1 MXD3 PTEN ZW10 ZWILCH
